Paper: PMC4634757
Gene lists read by software from the paper's tables and supplementary files (Rummagene). Names were converted to human gene symbols, whatever the organism studied; row order is not kept.

Column: pone.0141482.s006.xlsx-Feuil1-Unnamed_2
Caption: Gene primer designs were based on the RNA-seq sequences as previously described [12] (**S1 Table**)  Primer sequences for real-time PCR.(XLSX)  Click here for additional data file
Genes (45): NEFH RPL19 GEM CNTNAP5 MAGED1 ACVRL1 SMURF1 ACCSL SPOCK1 IGF2BP1 MCHR1 MYC CNR1 CREG2 MOS GJA1 INSL3 FGF16 TMEM190 CGGBP1 SPRY4 IGF1 GATA2 WIF1 CRABP1 LRP2 SEMA6B MAEL DEFB112 TMED4 FSCB KCNK9 BMP15 BCL2 MAP1LC3C NOG TECTA MPZL2 PITPNM3 THBS2 PIK3R3 KITLG MEST GDF10 FST

Column: pone.0141482.s011.xlsx-Sheet0-Unnamed_1
Caption: cause of the gene expression changes observed. The relevance and usefulness of this analysis (**S6 Table**)  Analysis of upstream effects.IPA Upstream Regulator analysis was used to obtain clues regarding the cause of the change in gene expression and to provide more evidence regarding the biological mechanism.(XLSX)  Click here for additional data file
Genes (107): SEMA7A TBK1 SELP EDNRA FAS PRKCZ PRL NFKB1 CREBBP CEBPE HOXA10 FN1 TLR9 TNFRSF1B IFNB1 OSM SMARCE1 TP73 RETN HSF1 COL18A1 CR1L RBL1 SQSTM1 MTOR MEF2C CCN2 SPP1 LOX MYC IGF2BP1 HIC1 PDGFC TBX2 VTN ATP7B GATA2 MAPK14 TP53 PSEN1 IFNG NRG1 SREBF2 ARHGAP21 CAMP CCL11 STAT1 TSC2 SMARCA4 SP1 ID2 GLI1 FOXO1 IL6R TGFB3 PLK4 SRF PAF1 LRP1 MYOCD RAF1 SMAD7 CDKN1A PSEN2 PLK2 NOBOX TGFBR1 BRD2 MYD88 BNIP3L CDKN2A PPARGC1A IRF4 TLR3 SREBF1 SPI1 F2 PLG SHH IL1A CD247 CCL2 TNFSF10 MTPN EIF4G2 ANGPT2 CBL SELPLG STAT3 KLF9 CSF1 KDM5B PPARG NFKBIB AGT DSP TGFBR2 IL33 TGFB1 SPDEF OGA BMPER IGFBP3 C5 BRCA1 POU2F1 KITLG

Column: pone.0141482.s012.xlsx-Feuil1-Unnamed_0
Caption: expression observed in the RNA-seq data for 24 out of the 29 genes tested (**S7 Table**)  qRT-PCR validation of gene expression in the biomarker set.(XLSX)  Click here for additional data file
Genes (25): GEM WEE2 GDF10 CNR1 MCHR1 MEST BTG4 MPZL2 TECTA MUSK FSCB MAP1LC3C SYNDIG1 FST SPOCK1 KCNK9 IGF2BP1 SPO11 CNTNAP5 CGGBP1 SEMA6B BMP15 CREG2 DEFB112 ACCSL

Column: pone.0141482.s007.xlsx-Feuil1-GENE-SYMBOL
Caption: In this study, we specifically investigated the 3,015 DEG (**S2 Table**)  Genes significantly differentially expressed during early follicular development.(XLSX)  Click here for additional data file
Genes (2438): UBE2J2 GTSF1 ATP6V0A1 EHHADH RBM17 GABRA4 PSMD7 CEP57L1 NBN SORD SERF1A TFF2 NRIP3 MYOZ1 NR2E3 VPREB3 GABRB1 IL25 NCAPD3 TMEM35A TMEM200C HIPK3 BORCS5 CHRM3 CERS3 SEL1L3 ERGIC3 BTC OAT ZNF521 FBXO34 ASB13 PHF7 THBS1 C7 KCNMB4 PC DPCD HHEX LHFPL7 CFLAR ADAMTSL1 FARSB MYCBP FAM76B H2BC26 MACROH2A1 GABBR2 GPRC5A KIF15 ANKRD46 CMTM5 SLC6A4 MN1 CALCA PTPRZ1 GPR137B TAGLN3 DLGAP5 ETHE1 PROS1 NOBOX PPP4R4 TAOK3 SHISA3 GRK4 NPY1R SHOC2 CLIP1 ADGRL3 ATP1A1 COL13A1 ATP13A3 CBLN2 NCAM1 KL OSCP1 MAP7D2 MRRF FANK1 COL18A1 PTPRD PRMT5 PIM3 ARHGAP11A PTPRE ZNF484 SLC25A21 TACSTD2 SESTD1 AQP10 TMTC2 PANK1 ALOX15 SLC15A1 INSL6 SLC19A2 STOX1 TBC1D9 BPGM MICAL2 SPIRE1 SQOR ZNF804A HSPA2 ALB UBL3 RBM27 PRKAG3 BCAS3 CALR KBTBD8 TOX3 PACRG NR1H2 ADAMTS1 NEDD4L RANBP3L ITGB8 GSTA1 RXFP1 NRAS CCKAR ANKRD31 TMEM139 BHLHE41 PABPC1 ACSS3 CRISPLD1 DYNC2LI1 TMEM178A PXMP2 RBM18 COL4A3 MRPS16 GNGT1 RAP1A ABHD17B CDKN1A UBAP2L TRIM13 SMAD9 ATP6V0B ECSCR PARK7 ITGA5 GPM6A PRSS33 PPTC7 NEFH RNF125 ZNF830 TSHZ3 GEM ETV6 PTPRN2 KRT13 MAL GFI1 NMRAL1 C5AR2 SPDYC WIPF3 PADI2 TOR3A PLCH2 NNT DNMT1 COL4A5 CDK7 DIRAS3 ZNF436 FAM199X RPLP1 PRPSAP2 CD44 MRPS10 HTR1F MME UBN2 SLC24A5 LUM MED27 CCNE1 LPAR5 SWAP70 DHRS12 ANLN UBL7 SLC10A4 SLC25A27 VAMP3 SEMA3D BCKDHB SPDL1 DAAM2 CASP8AP2 MEF2C CMBL CHGA KLHL4 IRX5 DEFB112 CIP2A LAMP1 CCL11 ADAM22 MPZL1 INSM2 DOCK9 CSN1S1 BTG1 PPP1R21 NSG1 PATJ DAZL FHL5 TECTA NPM3 GPBP1L1 DACT2 PTBP3 BEX5 RAB3C GTF2F2 ZNF638 PTPRA COL12A1 METAP2 FAM81A GRB7 CEP78 WDHD1 LMCD1 ZRANB3 ANKRD60 HDHD2 COL4A6 PAX3 RAB8A EPAS1 KCNRG GLTP IFNGR2 TXNL4A SOS2 KAT7 SLC35D2 GRIA3 CAPNS1 LEO1 DMRTC2 PLAC1 ELN MALL NPTX2 MAP1LC3C SASH1 USP46 TAGAP GLT1D1 CBLL1 GPI CYTL1 SLC27A2 MSH3 KIF26A NFKB2 LDOC1 MCHR1 IHH TMEM45A LRRC2 LMNB2 OR52B2 DCBLD2 BMPR1B IGSF11 USP25 RACK1 PLA2G12A IDE TMEM144 CHD6 HYKK SLC26A4 GLRX2 GRM6 NRP1 SLITRK6 TCAF2 GDA CASP3 SUSD3 GREB1 CEP57 XRCC2 IPMK LCP2 SEC14L3 PTPN5 LGR4 TFAP2B ADGRF5 PARP12 NFATC1 PGM5 MYF6 BRWD3 CCDC8 RPH3A MATCAP2 CHTOP LPL CCN2 CHAF1A MRPL44 SND1 ASGR2 ACSL3 RASGEF1B SCD OSBPL11 SOX7 SMURF1 TNS1 SFRP4 ARHGEF37 OTX1 ATP8A1 GARIN1B ITPRID2 OAZ3 ABCC3 SLC10A5 ESR1 ATRX MTSS2 NOD1 PAK3 STIL AGBL5 PTAR1 TCEA3 UTP23 ELF1 TMEM114 SMARCA5 MAP2 IRF8 DPM2 GRB10 PDE11A LRRC38 ASTL SRGN TAF4B CFTR MINDY1 ASB11 ZNF274 LYRM4 ZSWIM3 FOXR1 ESRRG TSPAN15 ARFIP1 ERAP2 USP3 KCTD12 STIMATE MPRIP CNOT4 CETN3 AMDHD1 TRIM49 RPIA ERRFI1 MBOAT1 SLC12A3 AURKC THUMPD1 SRPK1 SYTL5 CEP170 FRMD5 SLPI HMOX1 AGT MACROD2 IGF2 TIMM13 ZBTB10 ERBIN PLSCR4 MYH2 ADAMTS19 CA4 USP42 COX4I1 MOG TFAP2D RAPGEF4 KIF23 STC1 NDUFC2 PPARGC1A HOXA1 TAF8 PPL OTUD5 CLDN15 CLIC4 COLGALT2 MET HOOK3 B3GNT3 TMEM98 TUSC3 IL7R LRP1B TOPORS CAMKMT IFT74 NPY PDGFRL TDRP TM9SF2 WNT6 SGK1 SACM1L LMLN APBA1 CASP7 NOS2 ABCA6 FBXL4 LTBR TES GFRA1 SS18 OPTN PLK2 SACK1C ELOVL5 FAM217A CERS6 COL1A2 GTF2E1 PRKG1 SAXO6 PAX9 CENPW SEC16B CHUK MBNL2 BRF2 CASP4 FIBIN GREM1 TEC CST3 S100B COL6A2 NFIB SEPSECS RNF180 TNNI3 NOG ALDH1A1 PCDHA13 PSMC3 NEB FAM107B SF3A1 NYX KBTBD13 CETN2 TPMT FKBP6 RBM24 COL14A1 MORC1 CPAP SERPINA6 DIAPH3 GPD2 UBA52 SERPINH1 ZNF706 NPEPL1 GNB2 MIEN1 GPR12 DNAJC5B HOPX UNC5D SMG9 OASL TXNDC9 SREK1IP1 SLC17A9 SCARB2 EGLN3 RIOK1 COL5A2 USP49 RPL22 CKS1B DYRK1A CDH11 PTHLH PRRX1 TNS3 ARHGAP25 TIMM50 NUP35 ZC3H7B ARL13B SYNDIG1 BMPR1A WNT5A EDN1 FBN2 TTC17 COCH FDX2 GTF2I QRSL1 STAB1 SLC45A3 REEP5 VWA8 DRAM2 COL11A1 PCDHB1 SYTL2 SPRYD7 ZMYND8 NTN4 CYB5R4 FASN CNTNAP4 UHRF1 GATB CCS STAC GRAMD2A TXN LY75 KDM7A SMC3 CXCL13 STK35 ADGRL1 EDF1 FAM114A2 SCML2 TSPAN14 CCNQ BTN3A3 NEBL RAD54L2 SMC5 SAMD3 RBM4B IDH3A DDX25 DPYSL3 EFCAB14 INPP1 MTCL1 PBK OSMR PLPP3 TTLL7 ATP9B LGI1 ALDH1A2 ANTXR1 ADGRG1 LMOD3 ACCSL REXO2 BCL2 KIT DNAJC22 RPH3AL GALNT5 RD3 NAV2 RBM3 ZC2HC1A OSBPL3 MB MFSD6 TEP1 PAPOLG MOGAT1 SYTL4 SLC4A10 HSPA12A SPESP1 PRDX3 TRAK1 TLL2 KLHL31 CCDC77 MID1 TTC19 RPGRIP1 ROS1 CDKN2C SNRPD2 AMOTL2 DEFB129 AKAP9 ATP11B SSNA1 ABCB1 APH1B DSCAM CDC50B PROM1 ATP8B4 SLC30A3 PBX1 RORC PRSS57 SLC10A7 VPS11 DCP2 PRKD1 ZNF462 LTBP1 HOOK1 USP28 MAST4 LYVE1 FHDC1 CMTM7 USP10 SLC24A2 FBXO8 SLAMF9 SHISAL2A CD63 GOLT1B CLPTM1L TMC7 COQ8A SH3BGRL TLE5 OSBPL8 RUFY2 CDH8 GCC1 ELL RASGRP1 ALDOB PDGFRB SERPINA5 TNRC6C TIMCC SLC5A8 INA CNDP1 SLC5A7 SEMA3G CACNA1G FNBP1L DNAJC15 FAT3 CCL2 GAPVD1 HTRA1 SLC38A1 LY6E CLSTN2 TCEAL1 SEPTIN4 STXBP3 TMPRSS9 CNRIP1 RIMS1 INSC PPM1D PPARG SYNPR TBC1D14 BHLHE40 LYAR MRPL58 GABPB2 CHSY1 GNAI1 CMTM2 KLHL33 PRPF40A LBX2 PMM1 CAVIN1 ZFHX4 CAMK1D MOSPD1 PLS3 EID2 PHTF1 LHCGR NDUFS4 LACC1 PELI1 ATRAID SUSD6 KCNAB1 ETFB HIPK1 TMEM39B ENTPD7 CXCL5 OR51I1 PM20D2 LRRC3 INO80 MKX COL4A4 SMNDC1 CSRP3 KCNE1 TFAP2A DDX28 ARAP2 PTRHD1 PTGIS CDO1 MOS TMEM41B UCHL1 B3GALT1 UBR4 FRY PEX7 PI15 DKK1 RBPMS BRI3 PRICKLE2 SOCS1 NFKBIA ITGA2B LAMA4 STK4 FST VPS25 CTNNA2 FBLN1 ID2 PKP2 IGF1 DOCK4 PHACTR3 ETS1 BNC1 KLHL24 CAPRIN2 MSL3 TRIB2 TECTB DENND11 MAJIN SOHLH1 SMC1A TRHDE CDCA8 NTRK2 PDGFRA IFIH1 CASP8 TRPM3 NEIL3 TENM1 KLF11 ORMDL1 BCL11A CLEC6A PCDH18 VCL SCARA5 CBLB RAD21 CCDC87 MBOAT4 DPT PLAT CCSER1 LRAT HS3ST2 FN1 PELP1 LCLAT1 TMPRSS11E DAG1 WWTR1 ZNF667 PRDM15 TIPE3 CCDC42 USE1 KCNN3 PAK2 SMC2 ZFAND5 STMN2 CRIP1 ZNF365 GJA1 PLEKHF2 ZSCAN16 RPL7 CYFIP2 GLDC PABPC4 ALDH1A3 ZEB1 FRAT1 BCL10 TSPAN6 SHCBP1 SLC2A1 IL34 HMGCR SERPINI1 PAPPA2 RALB ATF1 MTFR2 ZNRF2 SLC35G1 PRRC1 EFHB TNK1 ISM1 FAU XXYLT1 MYNN MSS51 PPP2R2B DOCK7 SLC7A11 RAB30 MXRA5 MPEG1 SHOX2 AQP8 GPX8 GOLIM4 WT1 FLT1 GSTT1 MMRN2 DLX4 MYC GMPR EMP2 TAF5L PATL2 THUMPD3 VEGFB DLL3 STK31 SCLT1 ANO3 SLITRK4 GTF2B PADI4 RPL8 CLINT1 UBXN6 GATA2 CSNK1G1 CCNI2 PSMB9 MYH3 ASPM CCDC60 IFT88 BCHE CAMKK2 ABCG2 IL15 TJP1 BRPF3 ARNT2 CDX1 HSD3B1 SESN3 SKOR1 COL2A1 CACNA1D UBXN8 FMO5 MPP7 CDHR4 WLS MFAP5 ENOX1 FBXL22 TDRD7 RABGEF1 MTMR3 NHSL1 OLR1 NUP54 CDH17 NAGPA ANK3 COLQ GNRH1 PKM LRRC3B EMX2 CISD1 PALM2AKAP2 ENPEP PRKCH C1S USP1 RIPK4 SRSF11 HAL LOX FBXO15 MAOA COL5A1 RAB1B ATP6V1E2 PACSIN1 PIR TMEM222 RAPH1 CHODL TSPYL2 OCLN KLC1 BRCA2 MMADHC SDC2 CDH7 RNASEL IRX2 BAALC NIPA1 EIF4E SYT15 USP33 FGF20 DNAJC6 PMP22 DIRAS2 ITM2B CLASP1 SCN7A GATM CTSB CYP2J2 G3BP1 ACVR1C ZDHHC4 CPEB4 MAML2 KCNB2 SMUG1 CYBRD1 PRC1 CYRIA RAP2A SETMAR CLEC3A ANP32A CDH13 MARK1 ENDOD1 FBXW11 PTTG1 HEBP2 ASB15 APOD NR3C2 CT45A5 ABLIM3 FMNL2 DLK1 FGGY DGKH OMD DDIT4 RDH10 LSM3 NUP214 GRB14 BEND5 PKD2L2 CCRL2 LRRC55 CCDC73 PTPRQ PTPRM GH1 GPC5 ARMC2 ARHGEF10 DHX35 CXCL2 KRT10 ZP2 CHFR RSPO2 TRIM33 UBE2W WDR11 RBMX GADD45A CD36 RBM20 WASHC4 ATP6V0D2 GABARAP MLN CHDH MYOM1 KLHL7 EMCN TAMM41 SGMS2 DNAJC21 ZSCAN31 CCDC43 ICAM5 UNC80 ATP1B2 POLE2 SLC28A1 FGF1 RGS5 TRPM6 BCAS1 RAC2 BTG2 NDC80 SIX3 FNDC3B TCF23 SLBP ASPN NR2F1 BTRC NUS1 GAS7 AUTS2 MYO10 POLA1 PTPRG PIK3CG SP9 EPN2 LRRC8B ABCB10 MT3 FLNB URAD GAS1 CLPX PRKACB TAB3 AMACR NLRP14 JAG1 PPIC SRP68 MRPL51 FMO2 SDC3 TADA1 PIGU USP34 GRP IRAK4 ATOH7 DCLRE1A NME5 GPR68 LRCH3 NFXL1 SALL4 MARCKS OLIG1 TSHZ2 WDR47 NR4A3 VTI1A GGNBP2 AOAH NCF1 COPS7B PSMD11 CCN4 TG RPL5 NAGK LCP1 SLC39A12 VANGL1 DCUN1D5 TCAF1 NUP98 EIF5A2 MTR MCEE PEX5L IL12RB2 ESRP1 BEND4 CALCRL PDSS1 NRN1 MAP6D1 DCLRE1B HMGCS2 PTN ACTR8 SMURF2 LARP6 PELI2 ATP6V0A2 INHA BASP1 GEMIN8 SH3KBP1 NALCN AXDND1 CYP4B1 RNF214 RAB40C H2BC21 SEC23A CFDP1 TXK SLAIN1 CD14 PRCP GPR137C TAOK1 AKR1D1 SLC66A3 GSTM1 SOAT1 SSR4 RALY DRC9 PLCH1 CALML4 SLC26A6 PARM1 MIA PTGER2 SCNN1A EMP1 PIAS1 YJU2 C14orf119 BAIAP2L1 PPEF1 LAMP2 ERP27 NDUFS8 KIF18A KIFC1 KAT6B SGSM3 CPXM2 RNF14 CD93 DDO ILK SH3GLB1 MRPL37 PRDM13 MLF1 RAB27A SPTBN1 NGLY1 CEBPD TNFSF9 LONP1 SAXO1 MGP PNN SOWAHB P2RX7 FRAS1 LRRC34 KRT5 ZNF451 TDRD5 RELN ACBD3 GABRP CELSR2 PPP6R3 ALDH9A1 NPHS1 RFTN2 NAF1 UBE2D1 GUCA2B FBXW7 OGN SLC7A3 RPAP3 FGL2 TMEM35B EIF4B CHRNA3 SAMD12 PGAP1 CNMD ABI3BP VAX1 PCBD1 AKAP5 HECW1 KRT25 GFPT2 CDH2 ACSBG1 SLC20A1 HDDC2 ZFPL1 KCNK6 SOX30 SGO1 PPFIA4 ANXA5 SAMD9 ASAH1 TRIL GCLC PIEZO2 PDE4D DTX3 CA8 CTSH SPARC LAMTOR5 IL10RB C4BPA NEMP1 DR1 CAMK2N1 CITED1 FAIM ADGRL4 COL6A1 ZIC5 BLMH OR2A5 RBM42 RNASEK OXTR NIPSNAP1 CREG2 SLC38A10 CRY1 E2F2 PDLIM1 LAMTOR2 ACVR1 GNA14 SLC6A5 EPB41L3 ETV5 SBF2 RBM46 CYB5D1 S100A2 FILIP1 TLE6 DAZAP2 SPOCK1 ZGLP1 TRPA1 ADH1A FBXO33 SLC2A13 NDFIP1 CSNK1G3 CCL21 ZP4 TPH2 IRS1 ZNF674 PLP1 IL18 LVRN IRAK3 SMYD3 MAPK13 CENPI DENND1A EFCAB7 ITGAM SBNO2 ANXA2 NR1D2 VPS72 KITLG SHMT1 RNF168 ITGBL1 ERN1 ZDHHC13 SCG5 PLA1A CYP1B1 TUT4 CNTNAP2 PAX6 MED14 NCK1 ZAR1 SMOC1 BTBD3 CEACAM8 RPS27L BTNL9 MRE11 MBNL1 GBP5 FOXI3 SRSF6 GHR SERPINA1 ZMYM5 IGF2R PARVA TM4SF1 FRMD6 TNFAIP8 ZBTB37 GLUL C16orf95 EBI3 NENF CTRB1 NLRP9 HSD17B1 LIME1 TIMP2 INSM1 PLEK ZFP36L1 BARHL2 EXOC5 FLRT2 FAT1 CDC25A CEBPG PPM1B PPP1R12A SLC25A32 RASGRF1 SMC1B SELENOK ACTA2 TMEM100 HSPA6 EPM2AIP1 APP TPBG LRP2 LRFN2 DPP3 SAMD5 MAFG LACTB2 FLT3 CHI3L1 TFPI2 MCM10 RPS18 DAPL1 SCN2A BMP3 CRISP3 SOX9 SPRR3 N4BP2 GPR19 F2 ALOX5AP PLCG2 NRXN1 WDR26 KHDRBS3 PRR11 CPB2 ELMOD1 BANF1 APCDD1 FOLR1 TENT5C PLS1 ADAMTS3 CEP192 CHRNA1 CRTAM RPL18A LMO4 STEAP1 GSTA5 ESCO1 CCDC82 ID3 BRD2 S100Z SCAMP2 OSBPL1A ABCA10 KLK12 MBNL3 CCNO EYA2 SMC4 EPHA3 VPS13B EFHD2 NAA30 PTCRA COA8 GML TENM2 TBCEL EIF2AK4 CCNJ SUGT1 MC2R TSC1 MTMR2 GRHL3 CLOCK HOXA7 AHNAK SLC1A5 ITGA10 EPB41L5 MMP28 CCND1 KIF14 ABCF2 MYPN EPB41 KDM4D FAM13C GABRG2 ZFPM2 GJB2 HACE1 MCF2 CHST4 LRRC8D DCTN5 ADAT2 CENATAC ESYT2 NFIC GALNT14 CPNE8 FKBP1B ODF2L NOXRED1 NUP93 ZRANB1 PAWR BCAR3 PIK3R3 ELF3 PWWP3B FGF12 PSD3 TMEM209 ERF HMGCLL1 MCOLN2 KCND1 CHL1 ST6GAL2 CBY1 PRPF18 RGS9 UQCR10 CMC1 LIX1 SLAMF7 UBA6 CDH3 ZNF597 LY6G5B TMEM200A PRKCQ DPPA3 ACTC1 PDLIM3 NEIL2 HIF1A PECAM1 SGSM1 FIGLA TMEM186 EYA1 LEFTY2 SGCG FOXO6 SLC39A14 CDK1 CEP70 GCNT3 DRD3 MRPS15 SEMA4D BRIP1 LACTBL1 SCTR DUSP6 ZDHHC14 PDZD11 CFI MGST2 EXOC2 FBXO24 SPDYA TLCD4 MTMR9 RAB29 COLEC12 ASB9 NEDD1 PANK3 USP32 SLC30A4 LARP1B FGF9 JAM2 NME4 DRD5 RYBP MACC1 RTKN2 NTAQ1 RASSF8 OVOL1 TMEM167A RBBP7 APOBEC3B ORC5 CDS1 UBR7 PENK LRIG2 OLFML3 TENT4A PHEX EZH2 SPATS2L CDH5 ATPAF2 PLAAT3 ANK2 SAMD8 ZSCAN2 MMP2 CCNB1 RNF169 PIP4K2A HPSE RERGL ECT2 CYP24A1 RBM43 PLEKHA1 CMIP MYCT1 TAMALIN SELENOW IMP4 HGF CLK1 DTYMK DPP10 CNOT6L CDK6 VCPIP1 AOC2 UBE3D DYNC1I1 CCDC93 RPS15 RGS16 HSD11B1L CEP44 FAM111B FMR1NB PROM2 SEPTIN3 STXBP5L PIWIL2 COL6A6 KRT19 ITGA6 SMARCA1 NLRP5 SEMA6B DLGAP4 PAK6 PADI6 ADD3 TTK AP3M2 ZNF331 MVP TMX3 DEPDC7 TMEM185B TCEANC2 PRR15 TMEM26 IRF6 ARHGAP36 ABHD12B TBL1X DOCK2 HSD17B2 CCR3 TMEM50B STAT3 SNX22 MSX1 CEP120 PPM1H ST8SIA4 POP1 OTUD1 MX2 EML6 ACVRL1 VPS28 ANKRA2 ARL8A BATF3 MXD1 PTGS1 CA5A XKRX TRPC4 SHROOM3 VPS26A MECOM ACSL5 ALCAM NEK7 BMP15 FGFR1OP2 LGALS3 DBR1 EIF3E MRPL48 TGFBR3 GNG10 CNOT7 TRIM36 CRYAB GCOM1 PDCL2 SCN2B FAM124A ITPR1 CREB3L3 PEX11B CRK FAM53C PDE8A LARGE1 NDUFAF1 RCAN3 CRHR2 AFF2 KCNK1 ABCB7 ME2 MSL1 TUBG1 STRIP2 ATP10D GSTM3 PCYT1B PPP1R18 RNASEH2A RNF34 BBS5 GPR75 SYNE2 DNAH11 CYP26B1 N4BP2L2 COPA SLCO2B1 NDUFA13 CA6 PTPRB HS3ST3B1 CRHBP ATP2A2 DEPDC1B HOXD13 DSCC1 GRM5 GSX2 GRIA4 RRN3 BICD1 AJAP1 TGFBR2 MBTD1 ABCC9 PLSCR1 SCD5 UBASH3B TBX2 CENPH CLDND1 LETM2 DYNLRB1 HMGCS1 ASIP NR1H4 PSPH STK24 OS9 AMZ2 SOST DYNLL2 P3H1 SLC5A9 TMEM163 RPS17 ETS2 OOEP PPWD1 CCN1 SMARCA2 MTCH1 DDIT4L GPR37 DYTN NR5A2 ACTL7B BMP7 TKTL1 MYO5B NCOA1 NMNAT2 S100A4 CCDC186 NDRG1 SLC12A6 DCUN1D2 PIM2 TDP1 AMIGO2 NPL COPZ2 LARP1 DELE1 TBCB ANKRD44 LOXL2 POPDC1 TBPL1 FGD6 SPRY4 TM4SF18 GALNT6 TBC1D15 CNEP1R1 HES1 CITED2 UBE2K TMEM109 MELK ASB1 SPAG17 FRMPD3 STON2 TYSND1 PLA2G10 FITM2 H2AZ1 COL1A1 ABTB2 LSM10 STOM RAPGEF6 CRISPLD2 DKK3 TBL1XR1 MYBPC1 TBC1D1 MRPL16 GCC2 ZNF157 CHMP2B NEDD9 SIPA1L3 IQGAP2 IFI27 ELAVL2 PAH BCAS4 EIF4ENIF1 TMCO6 DDAH1 NFIA TEX9 MAGED1 MYCN H1-8 KCNIP2 RNF111 CBS ECHDC1 QKI TDRD10 GNG4 RBM4 TPM1 DYDC2 PIWIL3 HSPA1A MYO1D SLC26A2 CASK KIR3DL1 RNF144B DLC1 CRABP1 UTS2R MRO TENM4 ODF4 PLEKHG7 RPLP0 GGH FOXP1 MCTP2 KCTD5 OVCH1 MYO5A SCN9A TARS2 RPL37A PAGE4 ARFGEF3 SLC30A1 RCAN2 SCYL2 ADGRG7 HSD17B8 CRYL1 SOHLH2 GDF9 RAB15 AFG2A JPH3 FIS1 PA2G4 KCNS3 PDK3 LRPPRC CCDC191 CLDN10 MYLK LPAR2 CINP UBR1 ZNF18 PEX13 HNRNPR KCTD9 ELOVL4 PHKA2 ABTB3 UNC13C JAKMIP1 BRINP2 MAN1A1 H2AC25 ZYG11A CDR2 CPS1 CD164L2 SLC35A1 FARP1 LMO7 KCTD18 RNF145 DLL1 ERP29 FAM76A TMEM168 AMPH EPCAM KCNJ8 HLA-DQA1 AGTR1 IL33 RIOK3 DPYSL2 NLRP2 NDST1 HEPH CADPS ERO1A TSLIG3B OXCT1 TCTN3 TMEM147 ZP3 LSM4 PMEPA1 CCDC88C HERPUD2 ANKS6 RND3 SRGAP3 TOMM34 CCL25 PYCR1 RMND5A RFX5 ARHGEF28 NETO2 CRB1 PLAGL2 CDH18 CCR5 ORC6 SLC7A14 TXNDC11 NOB1 GDF10 LEAP2 TSPAN17 NMT1 CFAP251 KIAA1755 SACK1D GLB1L3 PLD6 EIF3D GNS DNMT3B OLFML1 EFNB3 MYH15 DHRS1 DLX2 DBI SOX17 SORBS2 MFSD2A NOL4 BAZ1A ARRB2 RARS1 BOC FBXO30 GPR135 ZCCHC8 GFRA3 TOB2 MANBAL CHP2 DRC7 AKNAD1 ZNF689 GRIA2 GBX2 ENTREP1 CCDC22 INSIG1 BBOX1 CCDC126 CDKN2AIP C1QTNF7 RND1 SLC7A6OS GPR83 EIF4E1B HRH1 LMO3 SLC11A2 FGF16 B2M CALB1 NPY5R LMAN2L WEE2 CENPF SF3B5 STAG3 OGDHL HSF2BP PSMB8 CAVIN3 URB1 MYCL BGN CAV1 IFIT3 PPP1R42 NKX3-1 ANO10 MRPL13 ATXN1 POC1A SNAI3 NARF AGBL3 COMMD2 OTUD4 CCNG2 PRSS48 KLF9 GPATCH8 SARS2 HEATR5B GDF11 MID1IP1 TNIK AGK ATAD5 EFEMP1 NMD3 KRT18 RHBDD2 SHTN1 KANK4 OSTM1 SLC17A7 LRRC31 GMNN PCGF2 PAAF1 PCOLCE2 SLC22A17 TEX11 ELP3 SLC60A1 HOXD10 SPO11 ITGA11 BIN3 CDK8 PFKFB3 PRELP PRPS2 TMT1A MAEL SPINK2 RPS14 CHST3 COX10 DCN WWC2 MORN2 ARHGAP21 VWA3B PSMB1 PEX1 OCIAD2 USP26 PWP1 PLEKHB1 XRCC3 FHL2 DLAT USP6NL CREBZF COQ10A SNCA THRSP BEX3 CRAMP1 EPHX2 CENPL FGF11 COL3A1 CENPV SUPT7L GMPS POSTN CCDC47 SPATA18 SLC7A10 GJA5 MAGEB16 ADAM19 SRD5A3 ZBTB49 CLSPN BRDT MRPL2 CACHD1 NABP1 ITPR2 SGPP2 CRISP2 CLGN QDPR ATP11C ADAMTSL5 POLR3F DKKL1 IL17RB DDHD1 ENPP2 ADRA2A NDUFA11 ANKRD6 NCKAP5 EBF3 SPATA22 CPT2 RAB39B SSTR1 RNASE4 PDGFC BSPRY FSTL1 THBD SYNPO2 PF4 GIPC2 MOB3B PPFIBP1 TTC39B PAQR7 MPHOSPH9 LHX1 MEFV BACH1 DRG2 KLK11 FIG4 GPRC5C PHF8 BHLHE22 NPM2 KPNA7 TBX15 ANK1 VRK3 AOPEP ABCC8 PRICKLE1 SPARCL1 CPEB1 DMRT2 SLCO3A1 TSTD2 SFRP2 SNRNP200 FYB2 PINX1 PTPN18 CALB2 ZNF428 BMPER MTMR12 TUBB3 RNGTT FLI1 HDDC3 CYP27B1 GTF2H2 CACNA1E SYT16 WFIKKN2 LGMN TIMP1 EFNA2 PSENEN SYPL2 ASZ1 CADPS2 MRPL24 NELL2 NAA25 LRRK1 MAPK10 WDR1 EPHA4 QRFPR SLC6A14 BRD3 COL6A3 DNAAF4 AP3B1 ATP6V1G2 CXXC5 GYG1 FAM120A ATF6B ENPP6 WIF1 BPNT1 LRATD2 LINGO2 CRYM GRAMD2B SCN8A RPS6KC1 CALD1 RPS7 GTF2A1L ANKRD10 SLC23A2 NAT10 SAP25 LDHC ADAD1 SFN SPATA24 TIGIT GTF2H5 TRIP13 IFI44L PSMD10 GAP43 SCAMP1 MYOC FKBP4 RNASET2 EDNRA ELMOD2 TTC1 FRMD4B CFAP45 RASSF9 IGF2BP1 BDH2 PLK4 PREP PDE6C SPP1 ARL4D ESPNL CD9 TMEM132C PCLO INSL3 ELOF1 AZIN1 EVX1 DENND1C KCTD3 STX7 TAF4 MEGF9 SIX1 IFT38 PAIP1 PAQR5 ECM2 TIPIN CD19 MOSPD3 SEPTIN9 DMGDH KIN EFCAB6 PCDH17 RNF187 LRRN1 DCDC1 PTGIR TRAPPC8 CRH MUSK WDR76 DDT MPZL2 LONRF3 SKP2 NUP153 KCNK2 GPR158 PLB1 SORCS3 BOLL PRDX6 TOMM70 PDGFD SCUBE2 FBXO43 IFNGR1 ABCB9 PNLDC1 SH3GL2 CD3G BTG4 ANKRD28 CAVIN2 SIN3A ONECUT2 FABP5 DSP TTLL1 EML5 CHGB PNMA8A MAOB C3 APOLD1 STX18 GAB1 TRA RAB3B MEIS1 NEFL SEC13 OCA2 C4orf50 ROGDI FAM89A PLEKHG1 LSM5 STIM2 MEOX1 ZDHHC15 ZCWPW2 MC4R PSME4 GUSB ANAPC16 DNAI3 KCNE5 IRF9 GNPTAB DAB2 GNAS TWF1 TAC1 PDHX EIF3H SRD5A1 RNF181 CBLN4 RGS7 ISL2 NUAK1 CKS2 ARL5B L1CAM ALG9 SMARCC1 CDH12 TMBIM4 TAF3 NME3 TRIM34 AHCTF1 NID1 CDK17 KRT31 DNAJC25 ZAR1L LRP8 RASSF3 WDR20 IL17RC EGR1 PPP1R3F RASL11B ADM LYPD6B BCL2L10 ARHGAP42 SLC35D1 EDNRB CLDN11 SOBP HOXD11 MED13 CENPO FZD8 CES5A WNT10A LHX4 N4BP2L1 PPP1R2 FOXF2 SYN3 VCAN ARSB EIF2B3 ELL2 FAT4 EBF1 ENDOU CEP164 UBL4A RNF2 DHDDS RHBDL2 THBS4 CAPS2 MTHFSD RUMY1 NSG2 LIN7C THAP1 PRKAR2B HEPACAM PPAN ANO4 DSEL ARHGAP20 OPALIN
